Source: Rummagene, which extracts columns of genes from supplementary tables. Genes are given as human symbols even where the study used another organism, and not in the table's order.

Genes (9): ADRA1B BPI C1QL2 C5orf46 CATSPER1 EPHA8 HPR MBL2 RAG2
Column: fgene-12-610501.nxml--mRNA
Caption: five significant lncRNAs (Table 2), two significant miRNAs (Table 3), and nine significant mRNAs (**Table 4**)  Prognosis-related mRNAs by multivariate Cox regression analysisC5orf46EPHA8HPRCATSPER1MBL2RAG2C1QL2ADRA1BBPI

Paper: PMC7960915
